Source: Rummagene, which extracts columns of genes from supplementary tables. Genes are given as human symbols even where the study used another organism, and not in the table's order.

Genes (20): ARHGEF9, CD8B, FANCG, FGF13, GLI3, GRIA1, GSTCD, ID1, IL36A, IL36B, LYVE1, NNAT, PCDHGA2, PRG4, QPCT, SFRP1, SLC38A4, SLC7A2, SPIN4, ZNF304
Column: medscimonit-27-e932545.nxml--Upregulated_in_FA_at_day_14
Caption: The represented DEGs at days 14 and 28 are shown in **Table 2**  Representative differentially expressed genes (DEGs) between fibrous and bony ankylosisGeneBMP2LRP4CTGFBMP4IMPAD1FMODTGFB2TCF7SATB2RUNX2SOX9HHIPTHBS4CYR61ITGA10ID1FGFR2FGFR3SP7S100BTRPV4SMOC2PTCH1ACANSERPINA1MIAPTH1RFRZBPHOSPHO1COL9A1COL11A1SLC13A5LOC101119731CHADCOMPAPODALPLCLEC3AHAPLN1COL2A1OMDPANX3SCRG1COL10A1IBSP

Genes (28): ALCAM, ATF3, CCL4, CD86, CLEC4D, CLEC7A, CXCR4, CYBB, FGR, FMNL1, HSPA1A, IGSF6, IL1R2, IL2RG, ITGAL, ITGAM, JCHAIN, KMO, NFKBIA, P2RY1, PIK3AP1, PRDM1, PTPRC, SEMA4D, SLAMF6, SYK, TLR8, VNN2
Column: medscimonit-27-e932545.nxml--Upregulated_in_FA_at_day_28

Genes (38): CCL21, CCL23, CD44, CD74, CDH5, CDON, CMKLR2, COL5A3, CSF1R, CXCL12, FGF10, FLT4, GRIA1, IL18, ITGB8, KDR, KYNU, LYVE1, MMP1, MMP3, NIBAN1, NRP1, NTN4, OSR1, P2RY13, PRG4, PTHLH, RGS4, RNASE6, SERTM1, SLC7A2, STAC, STMN2, TGFBR3, TIAM1, TMOD2, VEGFC, VWF
Column: medscimonit-27-e932545.nxml--Unnamed_4

Genes (44): ACAN, ALPL, APOD, BMP2, BMP4, BPNT2, CCN1, CCN2, CHAD, CLEC3A, COL10A1, COL11A1, COL2A1, COL9A1, COMP, FGFR2, FGFR3, FMOD, FRZB, HAPLN1, HHIP, IBSP, ID1, ITGA10, LRP4, MIA, OMD, PANX3, PHOSPHO1, PTCH1, PTH1R, RUNX2, S100B, SATB2, SCRG1, SERPINA1, SLC13A5, SMOC2, SOX9, SP7, TCF7, TGFB2, THBS4, TRPV4
Column: medscimonit-27-e932545.nxml--Unnamed_6

Paper: PMC8379999
